Paper: PMC6504841
Source: Rummagene, which extracts columns of genes from supplementary tables. Genes are given as human symbols even where the study used another organism, and not in the table's order.

Column: v1.xml-Table_1-Co-review_sessions; v1.xml-Table_2-No
Genes (7): HDAC9, HDAC8, HDAC3, HDAC6, HDAC10, HDAC5, HDAC4
